Source: Rummagene, which extracts columns of genes from supplementary tables. Genes are given as human symbols even where the study used another organism, and not in the table's order.

Genes (11): ACTB CCNA2 CCNB1 CCND1 CCND2 CCND3 CCNE1 CCNE2 GAPDH MYC NFATC2
Column: MOL2-18-2234-s001.docx-0-Primer_Target

Paper: PMC11467801
